Paper: PMC11476176
Gene lists read by software from the paper's tables and supplementary files (Rummagene). Names were converted to human gene symbols, whatever the organism studied; row order is not kept.

Column: cells-13-01609.nxml-Table_1-Protein_Abbreviation
Genes (27): ANKRD1, ARHGAP24, ATXN3, BAG3, CDKN1A, CLASP1, DAPK3, DNAJA1, HERPUD1, HK2, HMGCS1, HMOX1, ID3, KCMF1, LDLR, MAGED1, MORF4L1, NDUFS1, PAFAH1B2, PBDC1, PJA2, RHOB, RPRD1B, SPAG7, SQSTM1, TNFRSF10B, TXLNA

Column: cells-13-01609.nxml-Table_3-Protein_Abbreviation
Genes (24): AAMP, ACSS2, AKR1A1, CASP7, CDKAL1, CLASP1, CPNE2, DNAJC5, ENO3, EPHB2, EXOC2, GCLM, HMOX1, HSPA4L, ILKAP, KRT86, MPI, MTSS1, OLA1, RPRD1B, RRM2, SQSTM1, WASL, WDR5

Column: cells-13-01609.nxml-Table_4-Protein_Abbreviation
Genes (6): CYC1, DIAPH2, MYO1C, PDLIM4, UPF1, YTHDF2
